Source: Rummagene, which extracts columns of genes from supplementary tables. Genes are given as human symbols even where the study used another organism, and not in the table's order.

Genes (2256): A2M, AASDH, AASS, ABCA1, ABCA3, ABCB7, ABCC4, ABCC9, ABCD2, ABCD4, ABI1, ABR, ABTB2, ACADL, ACAT2, ACO1, ACO2, ACOT11, ACSBG1, ACSL1, ACSL6, ACSS1, ACSS3, ACTB, ACTN1, ACTN2, ACTN4, ACTR3C, ACVR1, ACVR1B, ADAM12, ADAM22, ADAMTS17, ADAMTS9, ADCY1, ADCY2, ADCY3, ADCY8, ADCYAP1R1, ADGRB1, ADGRB3, ADGRG1, ADGRL1, ADGRL2, ADGRL3, ADGRV1, ADRA1A, ADRA1B, AEBP1, AFF1, AFF3, AFF4, AGBL3, AGBL5, AGFG2, AGO2, AGT, AHCYL1, AHDC1, AHI1, AHNAK, AK4, AK5, AKAP10, AKAP12, AKAP13, AKAP19, AKAP6, AKAP7, AKAP8L, AKAP9, AKT3, ALAD, ALCAM, ALDH18A1, ALDH1L1, ALDOC, ALG14, ALPK1, AMD1, AMMECR1, AMZ1, ANGPT1, ANGPT2, ANGPTL4, ANK3, ANKDD1A, ANKFN1, ANKRD10, ANKRD11, ANKRD12, ANKRD13C, ANKRD23, ANKRD24, ANKRD28, ANKRD36C, ANKS1B, ANKUB1, ANO4, ANO5, ANO6, ANOS1, ANTXR1, AOPEP, AP1S2, AP2B1, AP3B1, AP3B2, AP3D1, APAF1, APBB2, APC, APC2, APIP, APOE, APOL2, APOL3, APOL6, APP, AQP4, ARAP1, ARFGAP1, ARG2, ARGLU1, ARHGAP23, ARHGAP24, ARHGAP26, ARHGAP29, ARHGAP35, ARHGAP39, ARHGAP42, ARHGEF10, ARHGEF10L, ARHGEF11, ARHGEF12, ARHGEF17, ARHGEF3, ARHGEF4, ARID1B, ARID5B, ARL17B, ARL5A, ARMC3, ARMC8, ARMC9, ARMH1, ARNT, ARNT2, ARPP21, ARRB1, ARRDC3, ARRDC4, ARSG, ARVCF, ASAP1, ASAP2, ASAP3, ASIC2, ASPH, ASRGL1, ASXL1, ATAD5, ATF6, ATL2, ATL3, ATN1, ATOH8, ATP11A, ATP13A3, ATP13A4, ATP1A1, ATP1A2, ATP1B1, ATP1B2, ATP2B1, ATP2B4, ATP2C1, ATP5F1E, ATP5IF1, ATP5ME, ATP5MF, ATP5MJ, ATP5MK, ATP5PD, ATP5PF, ATP6V1H, ATP8A1, ATP8A2, ATP8B1, ATP9A, ATRNL1, AUH, AVL9, AZI2, AZIN1, AZIN2, B2M, B3GAT2, B4GALT5, B4GAT1, BAALC, BABAM2, BACH2, BAG3, BAIAP2, BANP, BARD1, BASP1, BBX, BCAN, BCL2, BCL2L14, BCL6, BCLAF1, BCO1, BCOR, BCR, BDP1, BEST1, BEX1, BEX2, BEX3, BEX4, BHLHE40, BICD1, BID, BLOC1S1, BLTP1, BMP7, BMPER, BMPR1A, BMPR1B, BMPR2, BNIP3, BOC, BOD1L1, BPTF, BRD4, BRINP2, BRINP3, BSG, BTG2, C10orf90, C11orf58, C12orf56, C19orf53, C1QTNF7, C1R, C1RL, C1S, C1orf122, C1orf21, C1orf52, C1orf54, C1orf56, C2CD5, C2orf72, C3orf70, C5orf63, CA13, CA5B, CA8, CABIN1, CABLES1, CACHD1, CACNA1C, CACNB2, CACNB4, CADM1, CADM2, CADM4, CALM1, CALM2, CALM3, CALN1, CALY, CAMK1D, CAMK2A, CAMK2D, CAMK2G, CAMK2N1, CAMTA1, CAPN2, CAPZA1, CARM1, CARMIL1, CASK, CASKIN1, CASP7, CAST, CBFB, CBLB, CBR3, CBR4, CBX5, CC2D2A, CCAR1, CCDC14, CCDC144A, CCDC18, CCDC181, CCDC6, CCDC80, CCDC88A, CCDC91, CCK, CCNC, CCND2, CCND3, CCNL1, CCNT1, CCNY, CCS, CCSER1, CD109, CD44, CD47, CD59, CD63, CD81, CD99, CDC14A, CDC14B, CDC26, CDC37L1, CDC42BPA, CDC7, CDH10, CDH12, CDH18, CDH2, CDH20, CDH23, CDH4, CDHR3, CDON, CDYL, CEBPB, CEBPD, CECR2, CELF2, CEMIP, CEP112, CEP126, CEP350, CEP76, CEP78, CEP85L, CEPT1, CERK, CERS4, CERS6, CFAP210, CFAP43, CFAP44, CFAP46, CFAP47, CFAP54, CGGBP1, CGNL1, CHD2, CHD4, CHI3L1, CHKA, CHL1, CHPF, CHPT1, CHRM3, CHST11, CHST3, CHST9, CHSY1, CIBAR1, CIRBP, CISD2, CKMT2, CLASP1, CLEC16A, CLIC4, CLIP1, CLIP2, CLIP4, CLN5, CLPTM1, CLU, CLYBL, CMIP, CMSS1, CMYA5, CNN3, CNOT6L, CNPY1, CNTN4, CNTN5, CNTNAP1, CNTNAP2, CNTNAP3, CNTNAP3B, CNTNAP5, COG5, COL10A1, COL16A1, COL21A1, COL27A1, COL4A1, COL4A2, COL5A3, COLEC12, COLGALT2, COMMD2, COMMD6, COPA, COPS5, COPS9, COQ8B, CORO2B, COX20, COX4I1, COX5B, COX6A1, COX6B1, COX6C, COX7A2, COX7C, COXFA4, CPD, CPE, CPEB2, CPEB3, CPEB4, CPED1, CPNE8, CPQ, CPVL, CREBZF, CRIM1, CRISPLD1, CRLF1, CRLF3, CRLS1, CRTC1, CRY2, CRYAB, CRYBG3, CSGALNACT1, CSGALNACT2, CSMD1, CSMD3, CSPG5, CSRNP3, CSTB, CTBS, CTDSP2, CTH, CTIF, CTNNA1, CTNNA2, CTNNB1, CTNND2, CTSB, CTSD, CTSF, CTSH, CTTNBP2NL, CTXND1, CUTC, CXXC5, CYB5A, CYB5B, CYBC1, CYP27A1, D2HGDH, DAAM1, DAAM2, DAB2IP, DAG1, DALRD3, DAP3, DAPK1, DBI, DCAF5, DCAKD, DCDC1, DCHS2, DCLK1, DCLK2, DDHD1, DDR2, DDX17, DDX5, DENND1B, DENND4A, DENR, DEPP1, DGKB, DGKH, DGKI, DGKZ, DHRSX, DIAPH2, DICER1, DIP2B, DIP2C, DIPK2A, DISP3, DIXDC1, DLC1, DLGAP1, DLGAP2, DMGDH, DNAAF9, DNAH5, DNAH6, DNAH7, DNAJC19, DNAJC2, DNER, DNM2, DNM3, DNMT3A, DOCK3, DOCK4, DOCK5, DOCK6, DPP10, DPP6, DPY19L1, DPY19L3, DPYD, DPYSL2, DPYSL3, DRAM2, DRC2, DSCAM, DSCAML1, DST, DSTN, DTNA, DTNBP1, DUSP16, DUSP22, DYM, DYNC1H1, DYNC2H1, DYNC2I1, DYNLL1, DYNLRB1, DYNLT1, ECHDC2, ECT2L, EDDM13, EDF1, EDIL3, EEF1A1, EEF1B2, EEF2K, EEPD1, EFCAB13, EFCAB7, EFEMP1, EFNA5, EFR3A, EFR3B, EGFR, EGLN1, EHMT1, EID1, EIF1, EIF2A, EIF4A2, ELF2, ELL2, ELMOD1, ELN, ELOB, ELOVL5, ELP4, EMID1, EMP1, ENAH, ENC1, ENO4, ENOSF1, ENOX1, ENSA, ENTPD1, ENTPD2, ENTPD3, ENTREP1, ENY2, EOGT, EPAS1, EPB41, EPB41L3, EPB41L4A, EPHA4, EPHA6, EPHB1, EPHX1, EPS15, EPS8, ERAP1, ERBB2, ERBB4, ERBIN, ERC2, ERCC4, ERI2, ERLEC1, ERO1B, ESRRG, ETFDH, ETNPPL, ETV6, EVA1C, EXOG, EXOSC10, EXOSC8, EXPH5, EXT1, EYA1, EYS, F3, FABP5, FABP7, FADS3, FAM107A, FAM107B, FAM124A, FAM135A, FAM135B, FAM13C, FAM151A, FAM171A1, FAM171B, FAM181B, FAM184A, FAM20C, FAM227A, FAM89A, FANCL, FAR1, FAR2, FARP1, FARSB, FAS, FAT3, FAU, FBLN1, FBN1, FBXL13, FBXL17, FBXL2, FBXL20, FBXL7, FBXO2, FBXO21, FBXO42, FCHO2, FCHSD2, FDFT1, FERRY3, FEZ2, FGD4, FGF1, FGF12, FGF2, FGFR1, FGFR2, FGFR3, FIGN, FILIP1L, FKBP2, FKBP5, FLCN, FLOT1, FLOT2, FLRT2, FMN1, FMN2, FMNL3, FMO5, FN1, FNBP1, FNDC3A, FNDC3B, FOS, FOSL2, FOXJ3, FOXO3, FOXP1, FOXRED1, FREM1, FREM2, FRMD4A, FRMPD2, FRMPD4, FRRS1L, FRY, FSIP2, FSTL1, FSTL5, FTCDNL1, FTH1, FTL, FUS, FUT8, FUT9, FXR1, FXYD1, FYN, FZD4, FZD6, GAB1, GAB2, GABBR1, GABBR2, GABRA1, GABRA2, GABRB1, GABRB2, GABRB3, GABRG1, GADD45A, GADD45B, GAK, GALNT10, GALNT15, GALNT16, GALNT17, GALNT18, GALNT9, GALNTL6, GAN, GAP43, GAPDH, GAREM2, GARNL3, GAS6, GATM, GBE1, GCA, GCFC2, GCLM, GCSH, GDAP1, GEM, GFAP, GFPT2, GFRA1, GGCX, GHR, GINS3, GJA1, GLG1, GLI2, GLI3, GLIPR1L1, GLIS3, GLO1, GLRX, GLUL, GMDS, GMFB, GMPR, GNA12, GNA13, GNA14, GNAI1, GNAL, GNAO1, GNAQ, GNAS, GNG7, GNL3, GNPDA2, GNPTAB, GNS, GOLGA4, GOLGB1, GOLM1, GOPC, GOSR1, GPAM, GPC4, GPC5, GPC6, GPCPD1, GPD2, GPHN, GPI, GPM6A, GPM6B, GPR137C, GPR146, GPR155, GPR158, GPR37L1, GPSM2, GPT2, GRAMD2A, GRIA1, GRIA2, GRIA3, GRIA4, GRID1, GRID2, GRIK1, GRIK4, GRIN1, GRIN2A, GRIN2B, GRIN2C, GRINA, GRK3, GRM3, GRM5, GRM7, GSDME, GSE1, GSN, GSTCD, GSTK1, GSTM5, GSTO2, GTF2IRD1, GUCY1A1, GUCY1A2, GUCY1B1, GXYLT2, GYG1, GYG2, H2AC6, H3-3B, HADHA, HCN1, HDAC7, HDDC2, HDHD3, HECTD2, HECW1, HELB, HEPACAM, HEPN1, HERC2, HEXIM1, HGF, HIF1A, HIF3A, HILPDA, HINT1, HIP1R, HIPK3, HIVEP2, HK1, HLA-A, HLA-E, HMBOX1, HMGB2, HMGCLL1, HMGCS1, HMGN1, HMGXB3, HNMT, HNRNPC, HNRNPF, HNRNPH3, HOPX, HPN, HPRT1, HPS3, HPSE2, HS2ST1, HS3ST3A1, HS3ST3B1, HS3ST5, HS6ST3, HSD17B12, HSD17B14, HSD17B7, HSF1, HSP90AA1, HSP90AB1, HSPA1A, HSPA1B, HSPA8, HSPB1, HSPB8, HSPE1, HSPH1, HTRA1, HUNK, HVCN1, HYDIN, IARS1, ICE2, ID2, ID3, ID4, IDI1, IDS, IER5L, IFFO2, IFI27L2, IFITM3, IFNAR1, IFNGR2, IFT43, IFT80, IFT88, IGDCC4, IGF1R, IGFBP7, IGSF10, IKZF2, IL1R1, IL1RAP, IL1RAPL1, IL3RA, IL6R, IL6ST, IL7, ILK, IMMP2L, INPP4A, INPP4B, INPP5F, INSYN2A, INTS10, INTS12, INTU, IQCJ-SCHIP1, IQCK, IRAG1, IRS2, ITFG1, ITGA6, ITGA7, ITGA9, ITGAV, ITGB1, ITGB1BP1, ITGB4, ITM2B, ITM2C, ITPKB, ITPKC, ITPR1, ITSN1, JADE1, JAK1, JAKMIP1, JARID2, JKAMP, JUN, JUNB, JUND, KALRN, KANK1, KANSL1L, KANTR, KATNBL1, KAZN, KBTBD12, KCNA2, KCNAB1, KCNC1, KCNC2, KCND2, KCND3, KCNIP1, KCNIP4, KCNJ10, KCNJ3, KCNN2, KCNQ3, KCNQ5, KCTD15, KCTD3, KCTD6, KCTD8, KDM4C, KHDRBS2, KHDRBS3, KIAA0586, KIAA0930, KIAA1328, KIAA1549, KIAA1549L, KIF1A, KIF21B, KIF5C, KIF6, KIRREL3, KITLG, KLF12, KLF6, KLF7, KLF9, KLHDC2, KLHL28, KLHL32, KNDC1, KPNA1, KPNA5, KREMEN1, KRT10, KSR2, KYAT1, L3MBTL4, LAMA1, LAMA2, LAMA3, LAMA4, LAMP1, LAP3, LARP4, LCAT, LCNL1, LDB2, LDHA, LDLR, LDLRAD3, LDLRAD4, LEKR1, LETM2, LGALS3, LGALS3BP, LGMN, LGR4, LHFPL6, LIMCH1, LIMK2, LIMS1, LIN52, LIN7A, LINC02210-CRHR1, LINGO1, LINGO2, LITAF, LIX1, LMNTD1, LMO2, LMO3, LMOD1, LNX2, LONRF1, LPAR3, LPAR6, LPP, LRCH1, LRGUK, LRIG1, LRP1, LRP10, LRP1B, LRPPRC, LRRC3B, LRRC4B, LRRC4C, LRRC7, LRRFIP2, LRRIQ1, LRRN2, LRRTM1, LRRTM3, LSAMP, LSM3, LSM6, LSS, LTBR, LUC7L3, LYPLAL1, LYVE1, MACF1, MACROD2, MAGI2, MAK, MAMDC2, MAML2, MAML3, MAN1A1, MAN1C1, MAOB, MAP1B, MAP1LC3B2, MAP2, MAP2K3, MAP2K5, MAP3K13, MAP3K14, MAP3K20, MAP3K5, MAP4, MAP4K4, MAP7, MAPK10, MAPK1IP1L, MAPK4, MAPK8IP1, MAPRE2, MAPT, MARCHF1, MARCHF3, MARCHF6, MARK3, MASP1, MAST4, MATN2, MAX, MBNL1, MBNL2, MBNL3, MCFD2, MCL1, MCM9, MCMDC2, MCTP1, MDFIC, MDGA1, MDGA2, MDH1, MDM2, ME1, MEAK7, MED10, MED12L, MED13L, MEF2C, MEGF10, MEGF11, MEIS2, MERTK, MEST, METAP1D, METTL15, METTL21A, METTL2B, MFAP3L, MFF, MFGE8, MFHAS1, MFSD6, MGA, MGAT3, MGAT4C, MGAT5, MGST1, MICAL3, MICALL2, MICOS10, MIDEAS, MIDN, MINK1, MIS12, MKLN1, MKNK2, MKRN2OS, MLLT3, MLX, MMD2, MMP24, MOB1B, MOB3B, MOV10, MPHOSPH9, MPZL1, MRPL19, MRPL20, MRPL27, MRPL51, MRPS5, MRTFA, MRTFB, MSMO1, MSN, MSRA, MSX1, MT-ATP6, MT-ATP8, MT-CO1, MT-CO2, MT-CO3, MT-CYB, MT-ND1, MT-ND2, MT-ND3, MT-ND4, MT-ND4L, MT-ND5, MT-ND6, MT1M, MT1X, MT2A, MT3, MTCH2, MTCL1, MTCP1, MTHFD1L, MTM1, MTMR1, MTMR10, MTMR3, MTR, MTREX, MTRF1L, MTRFR, MTSS1, MTURN, MTUS2, MVB12B, MVP, MYH9, MYL6, MYO10, MYO18A, MYO1E, MYO9A, MYRIP, MYT1L, MZT2B, N4BP2L1, N4BP2L2, NAA38, NAB1, NACA, NACC2, NALCN, NAMPT, NARF, NASP, NAV1, NAV2, NBN, NBPF15, NCAN, NCKAP5, NCOA1, NCOA2, NCOA7, NCOR1, NCOR2, NDP, NDRG1, NDRG2, NDUFA1, NDUFA13, NDUFA2, NDUFA3, NDUFAF8, NDUFB10, NDUFB2, NDUFB3, NDUFB4, NDUFB8, NDUFC2, NDUFS5, NEBL, NEDD4, NEDD8, NEDD9, NEFL, NEFM, NEK3, NEK6, NEK7, NEK8, NELL2, NEO1, NEXMIF, NFASC, NFAT5, NFATC2, NFATC4, NFE2L2, NFIA, NFIB, NFIC, NFIX, NFKBIZ, NHERF1, NHSL1, NID1, NKAIN3, NKD1, NLGN1, NLGN4X, NLRC5, NME3, NMNAT3, NOCT, NOD1, NOL10, NOL4, NOL7, NOTCH1, NPAS3, NPIPB4, NPIPB5, NR3C2, NRCAM, NRDC, NRG1, NRG2, NRG3, NRGN, NRP1, NRXN1, NRXN3, NSD3, NSMF, NT5C, NT5C2, NT5DC1, NT5E, NTM, NTN1, NTNG1, NTRK2, NTRK3, NUCB1, NUDCD2, NUDT2, NUF2, NUFIP2, NUMB, NUMBL, NUP210L, NUP58, NUPR1, NWD1, OAF, OBI1, OCIAD1, ODF2L, OFD1, OGA, OGFOD1, OGFRL1, OLFM2, OMG, OPCML, OPHN1, ORC3, ORMDL1, OSBPL11, OSBPL3, OSBPL6, OSGEPL1, OSGIN2, OSMR, OST4, OSTF1, OTUD7A, OTUD7B, OVOL2, P2RX7, P2RY12, P2RY14, P4HA3, PABPN1, PACS1, PACS2, PAK3, PALLD, PALM, PALS1, PAM, PAMR1, PAPPA, PAQR3, PARD3, PARD3B, PARK7, PARP14, PARP4, PARP9, PAWR, PBX3, PBXIP1, PC, PCCA, PCDH1, PCDH17, PCDH9, PCGF5, PCLO, PCNT, PCSK1N, PCSK5, PCSK6, PDCD4, PDCD6IP, PDE1A, PDE3B, PDE4B, PDE4DIP, PDE5A, PDE7B, PDE8B, PDE9A, PDGFA, PDGFRB, PDHX, PDK1, PDK4, PDLIM2, PDLIM5, PDXDC1, PDXK, PDZD4, PDZRN4, PEBP1, PER1, PER3, PFDN1, PFDN5, PFKFB2, PFKFB3, PFKFB4, PFKP, PGAP1, PGCKA1, PGK1, PHACTR3, PHC2, PHEX, PHF21A, PHIP, PHLDB1, PHLPP1, PHYHD1, PHYHIPL, PI4KA, PIAS1, PIGA, PIGC, PIGF, PIGN, PIK3C2A, PIK3CB, PIK3IP1, PILRB, PIP4K2A, PIP4P2, PIR, PITPNC1, PKIA, PLA2G4C, PLAGL1, PLCB1, PLCD1, PLCE1, PLD2, PLD5, PLEC, PLEKHA5, PLEKHA6, PLEKHG1, PLEKHO2, PLIN2, PLOD2, PLP1, PLSCR1, PLSCR4, PLXDC2, PLXNA2, PLXNB2, PLXNC1, PM20D2, PML, PMP2, PMP22, PNISR, PNKD, PNPLA7, PNPLA8, POLA1, POLE2, POLR2I, POLR2J, POP5, POU2F1, POU6F2, PPAT, PPCDC, PPDPF, PPFIA1, PPIA, PPIL4, PPM1E, PPM1H, PPM1L, PPP1CB, PPP1R12A, PPP1R35, PPP1R9A, PPP2R2A, PPP2R2B, PPP2R2C, PPP2R5C, PPP3CA, PPP3CC, PPP6R2, PRAG1, PRCP, PRDM16, PRDX1, PRDX5, PRDX6, PREX2, PRH1, PRKAG2, PRKCA, PRKCB, PRKCQ, PRKD3, PRKG1, PRKRIP1, PRMT2, PROCR, PROS1, PRPSAP1, PRRC2B, PRRC2C, PRRX1, PRSS23, PRTG, PRUNE2, PSAP, PSAT1, PSD2, PSD3, PSIP1, PSMA3, PSMA7, PSME4, PSMG4, PTAR1, PTBP3, PTCHD1, PTGDS, PTGR1, PTK2B, PTMA, PTN, PTPN12, PTPN13, PTPN9, PTPRD, PTPRF, PTPRK, PTPRN2, PTPRT, PTRH2, PTTG1IP, PXDC1, PYGL, PYGM, QSOX1, QTRT2, RAB11A, RAB20, RAB21, RAB27A, RAB31, RAB3IP, RAB5A, RAB7A, RABGAP1, RAD54L2, RADIL, RALGAPA2, RALGDS, RALYL, RAN, RANBP17, RANBP3L, RANBP9, RAP1B, RAPGEF3, RAPGEF5, RAPH1, RARRES1, RARS2, RASA1, RASA3, RASD1, RASGRF1, RASGRF2, RASGRP1, RASL10A, RASL12, RB1CC1, RBFOX1, RBFOX2, RBFOX3, RBIS, RBKS, RBM4B, RBMS3, RBP2, RBPMS, RCAN2, RCN2, RDX, REEP1, REEP5, RELCH, RELL1, REPS1, RERG, RETREG1, REV3L, RFTN1, RFX2, RFX4, RGL1, RGL3, RGMA, RGN, RGS12, RGS17, RGS20, RGS22, RGS9, RHBDD2, RHBDL2, RHD, RHEB, RHOB, RHOBTB3, RHOJ, RHOU, RHPN1, RIC3, RIGI, RILPL1, RIMS2, RIN2, RIN3, RIPK1, RIPK2, RLIM, RND1, RNF111, RNF150, RNF182, RNF19A, RNF19B, RNF213, RNF217, RNF220, RNPC3, ROBO1, ROBO2, RORA, RORB, RPA3, RPAP2, RPL10, RPL10A, RPL11, RPL12, RPL13, RPL13A, RPL14, RPL15, RPL18, RPL18A, RPL19, RPL21, RPL22, RPL23, RPL23A, RPL24, RPL26, RPL27, RPL27A, RPL28, RPL29, RPL3, RPL30, RPL31, RPL32, RPL34, RPL35, RPL35A, RPL36, RPL36AL, RPL37, RPL37A, RPL38, RPL39, RPL41, RPL5, RPL6, RPL7, RPL7A, RPL8, RPL9, RPLP1, RPLP2, RPS11, RPS12, RPS13, RPS14, RPS15, RPS15A, RPS16, RPS18, RPS20, RPS21, RPS23, RPS24, RPS25, RPS26, RPS27, RPS27A, RPS27L, RPS28, RPS3A, RPS4X, RPS6, RPS6KA2, RPS7, RPS8, RPS9, RRM2B, RTN1, RUBCN, RUFY3, RUNX1T1, RUNX2, RWDD1, RYBP, RYR1, RYR2, RYR3, S100A6, S100B, SACS, SAFB2, SAMD4A, SAMD4B, SANBR, SAP18, SAP30, SASH1, SAT1, SAT2, SAV1, SAXO6, SBNO2, SCAPER, SCARA3, SCG2, SCN1A, SCN2A, SCRG1, SCRN3, SDC2, SDC4, SEC13, SEC14L1, SEC61A1, SEL1L3, SELENOP, SELENOW, SEMA3A, SEMA3B, SEMA4A, SEMA4B, SEMA5A, SEMA6A, SEMA6D, SENP5, SEPTIN11, SEPTIN7, SEPTIN9, SERF2, SERGEF, SERINC5, SERP1, SERPINE2, SERPING1, SERPINI1, SERPINI2, SESN1, SESN3, SETD5, SEZ6L, SF1, SFMBT2, SFTPD, SFXN5, SGCD, SGCE, SGK1, SGK3, SGMS1, SGTA, SH2D4A, SH3BP2, SH3GL2, SH3GLB1, SH3RF1, SH3YL1, SHANK2, SHC1, SHISA5, SHISA6, SHOC1, SHPRH, SHROOM3, SHTN1, SIK3, SIN3A, SIPA1L2, SKI, SKIC8, SKP1, SLC11A2, SLC13A4, SLC13A5, SLC14A1, SLC15A2, SLC16A3, SLC16A9, SLC1A1, SLC1A2, SLC1A3, SLC20A2, SLC22A15, SLC22A23, SLC24A2, SLC24A3, SLC24A4, SLC25A18, SLC25A28, SLC25A29, SLC25A37, SLC25A4, SLC25A48, SLC27A1, SLC28A2, SLC2A1, SLC2A13, SLC35D4, SLC35F5, SLC38A1, SLC38A2, SLC38A3, SLC39A11, SLC39A14, SLC43A2, SLC44A3, SLC4A10, SLC4A4, SLC6A1, SLC6A11, SLC7A10, SLC7A11, SLC9A7, SLC9A9, SLC9B2, SLCO1C1, SLCO3A1, SLF2, SLIRP, SMAD1, SMAD3, SMAD6, SMAD9, SMARCA1, SMARCA4, SMC5, SMG6, SMIM12, SMPD1, SMTN, SMURF2, SNAP25, SND1, SNED1, SNORC, SNRNP70, SNRPN, SNTA1, SNTB1, SNTG1, SNX13, SNX2, SOAT1, SOD1, SOD2, SON, SORBS1, SORBS2, SORBS3, SORCS2, SOX5, SOX6, SOX9, SP1, SP110, SPAG1, SPARCL1, SPATA1, SPATA13, SPATC1, SPDYA, SPDYE1, SPDYE2, SPDYE3, SPDYE5, SPI1, SPMIP6, SPOCK1, SPOCK2, SPOCK3, SPPL2A, SPRED1, SPRING1, SQLE, SQSTM1, SREBF1, SREBF2, SRGAP3, SRI, SRP14, SRPX2, SRRM2, SRSF2, SRSF7, SSBP2, ST3GAL1, ST6GAL1, ST6GAL2, ST6GALNAC3, ST7, ST8SIA1, STAG3, STAMBPL1, STARD13, STARD9, STAT3, STAU1, STIM2, STK17B, STK24, STK3, STK32A, STMN1, STMN2, STMP1, STOM, STON2, STOX1, STRADB, STUM, STXBP5, STXBP5L, SUGP2, SULF1, SUSD4, SUSD6, SUZ12, SYBU, SYCP2, SYCP3, SYN2, SYNC, SYNE1, SYNE2, SYNE3, SYNM, SYP, SYT1, SYT14, SYT17, SYTL4, TAB2, TACC1, TAF1D, TAFA5, TANC1, TANK, TAP1, TATDN3, TBC1D1, TBC1D15, TBC1D24, TBC1D30, TBCA, TBL1X, TBL1XR1, TCF4, TCF7L2, TEAD3, TEFM, TENM2, TENM3, TENM4, TENT2, TENT5A, TEX10, TEX2, TEX9, TF, TFDP2, TFEB, TGFB2, TGFBR3, THAP4, THSD4, THY1, TIAM1, TIMM23B, TIMP2, TIPARP, TLN2, TMA7, TMBIM1, TMBIM4, TMBIM6, TMCC1, TMCC2, TMED10, TMEM108, TMEM117, TMEM123, TMEM126A, TMEM132B, TMEM132C, TMEM132D, TMEM150C, TMEM164, TMEM165, TMEM178B, TMEM179B, TMEM184B, TMEM38A, TMEM87A, TMEM87B, TMLHE, TMSB10, TMSB4X, TMTC1, TMTC2, TNC, TNFRSF10B, TNFRSF11B, TNFRSF1A, TNIK, TNK2, TNKS, TNRC18, TNRC6A, TNS1, TNS2, TNS3, TNXB, TOB1, TOGARAM2, TOM1L1, TOM1L2, TOMM7, TOX, TP53, TP53BP2, TPCN1, TPD52L1, TPP1, TPST1, TPT1, TRAF3, TRAF3IP2, TRANK1, TRDN, TRIM13, TRIM47, TRIM5, TRIM9, TRIO, TRMT10B, TRMT9B, TRPM3, TRPM4, TRPS1, TSC22D1, TSHR, TSNARE1, TSPAN14, TSPAN6, TSPOAP1, TTC19, TTC21A, TTC39B, TTLL5, TTN, TTYH1, TTYH3, TUBA1A, TUBA1B, TUBB2A, TUBB2B, TULP3, TXNIP, TXNRD1, TYW5, UAP1, UBA52, UBAC2, UBASH3B, UBB, UBC, UBE2A, UBE2B, UBE2D3, UBE2E3, UBE2H, UBE2Q2, UBE3A, UBE3D, UBL5, UCHL1, UFC1, UGCG, UGP2, ULK2, UNC5B, UNC5C, UNC5D, UNC80, UQCC5, UQCR10, UQCR11, UQCRB, UQCRQ, URI1, USP24, USP3, USP45, USP54, UTRN, VASN, VAV2, VAV3, VCAN, VCL, VDAC3, VIM, VPS13A, VPS13D, VPS29, VSIR, VSNL1, VWA1, VWA3A, VWA3B, VWA5A, VWCE, WARS1, WASF2, WBP1L, WDFY3, WDR12, WDR45, WDR49, WFS1, WIF1, WIPF1, WLS, WNK2, WRN, WSB1, WTAP, WWOX, WWP1, WWTR1, XRCC5, XRRA1, XYLT1, YAP1, YBX3, YIPF1, YOD1, YTHDF1, YWHAB, YWHAH, ZBED11, ZBED8L, ZBTB16, ZBTB20, ZBTB7A, ZBTB7C, ZC2HC1A, ZC2HC1C, ZC3H12B, ZC3HAV1, ZC4H2, ZCCHC24, ZDHHC2, ZDHHC21, ZDHHC3, ZEB1, ZER1, ZFHX3, ZFP36, ZFP36L1, ZFP36L2, ZFPM1, ZFPM2, ZFY, ZFYVE16, ZFYVE28, ZIC1, ZIC4, ZNF117, ZNF213, ZNF254, ZNF273, ZNF274, ZNF277, ZNF292, ZNF302, ZNF345, ZNF385D, ZNF395, ZNF404, ZNF423, ZNF44, ZNF441, ZNF516, ZNF546, ZNF565, ZNF571, ZNF608, ZNF621, ZNF678, ZNF682, ZNF703, ZNF704, ZNF708, ZNF721, ZNF736, ZNF780B, ZNF790, ZNF862, ZNF98, ZNRF2, ZSCAN18, ZSCAN31, ZSWIM6, ZSWIM7
Column: 41586_2025_9534_MOESM3_ESM.xlsx-Supplementary_Table_19-Unnamed_103

Paper: PMC12589125 (part 14 of 14)
